Paper: PMC7500954
Gene lists read by software from the paper's tables and supplementary files (Rummagene). Names were converted to human gene symbols, whatever the organism studied; row order is not kept.

Column: elife-59630.nxml--Lineage_surface_protein_antibody
Caption: samples (Table 1). All samples were stained with a 31-antibody panel targeting 19 lineage (**Table 2**)  Lineage surface proteins selected.The first column indicates the transition element isotope (mass number, element name), the second column indicates the antigen selected, and the last two columns indicate the clone name and vendorCD45HLA-DRCD27CD235a/bCD19CD5CD38CD4CD8CD20CD16CD123CD56CD14CD11cCD45RACD3CD66CD61
Genes (11): CD14, CD19, CD27, CD38, CD4, CD5, CD8A, IL3RA, ITGB3, NCAM1, PTPRC
